Source: Rummagene, which extracts columns of genes from supplementary tables. Genes are given as human symbols even where the study used another organism, and not in the table's order.

Genes (45): FMR1 CBLL1 MBD3 ALKBH5 TRMT10C ZBTB38 MBD1 METTL3 LRPPRC YTHDF1 ZBTB4 TET2 TDG YTHDF2 YTHDC1 MBD2 DNMT1 SMUG1 NEIL1 ALKBH1 HNRNPC ZC3H13 TET1 UHRF1 TRMT61A METTL14 DNMT3B YTHDC2 NTHL1 ELAVL1 RBM15B FTO IGF2BP1 UHRF2 WTAP ALKBH3 TET3 YTHDF3 MBD4 TRMT61B RBM15 TRMT6 DNMT3A UNG ZBTB33
Column: JCMM-25-8405-s001.docx-0-Symbol
Caption: training set and the external validation set is presented in Table 1 and Table **S5**  Table S1‐S6  Click here for additional data file

Genes (40): TRMT6 IGF2BP1 METTL14 YTHDF2 MBD4 CBLL1 DNMT3A TDG METTL3 FTO NTHL1 TRMT61A MBD1 ALKBH3 SMUG1 TRMT61B YTHDC1 HNRNPA2B1 TET2 TET3 ALKBH1 UHRF1 YTHDF3 LRPPRC YTHDF1 TRMT10C MBD3 ZBTB33 YTHDC2 MBD2 FMR1 TET1 ZBTB38 ZC3H13 WTAP ZBTB4 RBM15B RBM15 NEIL1 ELAVL1
Column: JCMM-25-8405-s001.docx-1-SNV-mediated
Caption: training set and the external validation set is presented in Table 1 and Table **S5**  Table S1‐S6  Click here for additional data file

Genes (45): MBD2 NEIL1 ZBTB4 TRMT10C TRMT61B DNMT3B UHRF2 MBD4 ZBTB33 WTAP ALKBH1 FMR1 RBM15 TRMT61A METTL3 DNMT3A HNRNPC ZC3H13 TET1 YTHDF1 UHRF1 TRMT6 ALKBH5 METTL14 YTHDC2 UNG RBM15B MBD1 TET3 CBLL1 MBD3 NTHL1 HNRNPA2B1 TDG TET2 DNMT1 ALKBH3 YTHDC1 YTHDF2 SMUG1 FTO YTHDF3 ELAVL1 LRPPRC ZBTB38
Column: JCMM-25-8405-s001.docx-1-CNV-mediated; JCMM-25-8405-s001.docx-1-CNV-mediated_1
Caption: training set and the external validation set is presented in Table 1 and Table **S5**  Table S1‐S6  Click here for additional data file

Genes (32): YTHDF2 TRMT61B MBD1 METTL3 TDG MBD3 ZBTB4 TET2 YTHDC1 TRMT6 DNMT3B IGF2BP1 RBM15 TET3 DNMT1 YTHDF3 ALKBH1 ZBTB33 TET1 ALKBH3 CBLL1 ZC3H13 TRMT61A ALKBH5 LRPPRC FTO TRMT10C UHRF1 HNRNPA2B1 DNMT3A HNRNPC SMUG1
Column: JCMM-25-8405-s001.docx-2-regulators
Caption: training set and the external validation set is presented in Table 1 and Table **S5**  Table S1‐S6  Click here for additional data file

Genes (9): YTHDF1 NEIL1 UNG MBD2 WTAP MBD4 UHRF2 FMR1 RBM15B
Column: JCMM-25-8405-s001.docx-3-regulators
Caption: training set and the external validation set is presented in Table 1 and Table **S5**  Table S1‐S6  Click here for additional data file

Paper: PMC8419166
